Paper: PMC7131892 (part 212 of 222)
Gene lists read by software from the paper's tables and supplementary files (Rummagene). Names were converted to human gene symbols, whatever the organism studied; row order is not kept.

Column: NIHMS1554664-supplement-Sup_DataSet_6.xlsx-GO_Astro_MS-Unnamed_20
Genes (258): ACOD1, ADH4, AGRP, AP1B1, AQP3, ARRDC3, ATP1A1, ATP1A2, ATP6V0B, ATP9A, AURKA, AVIL, AVPR1A, B4GALNT3, B4GALT1, BCHE, BCL10, BIN1, BIRC2, BLMH, BLOC1S1, BRAF, BRINP1, BTG2, C5AR2, C9orf72, CAMK1, CASQ1, CAV2, CBFA2T3, CBL, CCBE1, CCDC88A, CCR2, CCT2, CCT7, CD46, CDC25B, CDH23, CDIP1, CDK5RAP2, CFAP61, CHCHD3, CHRNB2, CISH, CNOT7, COPS5, CPB1, CREB1, CRH, CRYAB, CTSC, DARS1, DCAF1, DDT, DIAPH1, DLG4, DNAAF3, DNAJB6, DNAJB9, DNM1, DNM2, DNMT1, DTNBP1, DYNLL2, EDEM1, EGF, EIF2D, ENAH, ENPP2, EPC1, EPHB1, EPHB2, ERBB4, F2RL3, FBXO31, FGB, FGF10, FGF19, FGF4, FGF8, FGFR2, FIG4, FKBP1B, FOXC1, FOXF1, FOXJ2, FOXP1, GABARAPL2, GLRX2, GNAT1, GPR183, GRHL3, HEY2, HIF1A, HOXA7, HOXB5, HSD11B1, IFNA2, IFNA8, IGF1, IKZF3, IL12B, IL12RB1, IL23R, INSIG1, ITGAE, ITGB3, ITGB3BP, IYD, JPH2, KCNJ1, KCNK2, KDM4B, KDM4C, KPNA7, KRR1, KRT6B, LALBA, LATS1, LEF1, LEP, LHX6, LIF, LSM8, LTBR, LUC7L3, LZTS1, MACROH2A2, MAP4, MAPK14, MAPK3, MARK2, MCOLN1, MED6, MESP1, MIF, MLKL, MMP10, MMP9, MPV17L, MUC16, MYBPH, MYCN, MYH1, MYL3, MYO1C, MYOCD, MYOM1, NCBP2, NDST2, NDUFS1, NECAB3, NECTIN2, NEDD4L, NETO1, NOTCH2, NPC1, NPR1, NR1I3, NSF, NSFL1C, NSUN2, NUMB, OR8U1, OS9, OVOL1, PARD6A, PAX4, PCDHGA2, PDE4C, PEX10, PEX6, PFKP, PGC, PIAS1, PIGS, PIK3CA, PIK3CB, PLA2G15, PLAU, PLCG1, PLIN3, POLR2I, PPFIA1, PPP1R15A, PRKAA1, PSEN1, PTGES3, PTGIS, PTK2B, PUF60, PYCARD, RAC2, RARA, RASGRP2, RDX, RHOA, RNGTT, RTEL1, SENP2, SERPINE1, SHMT1, SLAMF1, SLC10A2, SLC12A5, SLC26A4, SLC27A5, SLC31A2, SLC39A1, SLC39A12, SLC44A3, SLC4A7, SLC8A3, SNRPB, SPPL3, SQSTM1, ST3GAL4, STAG3, STOML1, SVIP, SYNE2, TAL1, TAOK1, TAOK2, TBX21, TCF15, TCTN2, TESC, TFRC, TGFB1, TLCD3B, TLR4, TMED2, TMEM38A, TMEM43, TNC, TNFAIP3, TOP2A, TP63, TPR, TRPM8, TTN, TUSC3, UBAP2L, UBTF, ULK2, USP49, VCL, VMA22, WASHC2C, WHRN, WIPI1, WNT5A, WWTR1, XCL1, XRCC5, YBX1

Column: NIHMS1554664-supplement-Sup_DataSet_6.xlsx-GO_Astro_MS-Unnamed_21
Genes (252): ACOX1, ACTN1, ADORA1, ADRA1B, AGXT, AIM2, AKR1C4, ALAD, ALDOA, ALG10, ANO6, ANP32B, ANXA1, AP1M1, AP4S1, APLNR, APOE, AQP2, ARCN1, ATP1A1, AUTS2, BIRC2, BIRC7, BMP4, BMPR2, BOK, BRAF, BRIP1, C1GALT1, C9, CABIN1, CACNA1I, CACNG2, CASP8, CASR, CAV1, CBLB, CBLC, CBY1, CCDC6, CCL22, CCN1, CCNB1, CCNT1, CCNT2, CCR2, CCR5, CCR7, CD48, CD74, CDC25C, CDC42, CDH17, CEACAM6, CENPC, CEP152, CHRM3, CHRNB2, CNOT3, COL16A1, CORO1A, CPA2, CPT1A, CRH, CRHR1, CRYAB, CTDP1, CTSH, CTTN, CUL1, CXCL12, CXCL2, CXCR4, CYP1A1, CYP2D6, DAPK2, DENND5A, EDEM1, EDF1, EFTUD2, EIF2AK1, EIF4E, ELL2, EML1, EPHB1, ESPNL, ESR2, EXD2, EYA4, FAAP20, FARSB, FBXO2, FGF1, FGF20, FGF5, FGFR1, FMO1, FOXC1, FRS2, GAB1, GATA3, GCLM, GLB1, GLI2, GLI3, GOLGA3, GOPC, GRP, HES1, HEY2, HGF, HORMAD1, HOXA1, HSPB7, HYAL2, ID2, IDE, IFNA1, IFT57, IGSF22, IL13, IL7, INAVA, ITPR1, KCNJ16, KCNJ8, KDM6B, KLK6, KPNA5, LAMA5, LAPTM4A, LYN, MALL, MAP3K5, MCOLN3, MDN1, MED9, MEGF8, MEN1, MEOX2, MICU1, MIEF2, MIPEP, MMS19, MNAT1, MRNIP, MYBPC3, MYO15A, NAGLU, NCBP2, NECTIN1, NETO1, NF2, NFATC1, NHERF4, NRP1, NTRK3, NTSR1, NUMA1, OAZ3, OR10V1, OS9, P2RY1, PALD1, PANX1, PDE11A, PEX1, PHACTR3, PICALM, PLCB1, PLCG1, PPARG, PPP6R1, PRDM1, PRDM16, PRDX6, PRKCZ, PRLR, PSEN1, PSEN2, PTPA, PUM1, PXDN, PYCARD, RAB3GAP1, RAD51C, RAMP2, RDH5, RELA, RNF112, RNF19A, RORC, RPGRIP1, RSPH9, SAMD8, SCFD1, SCGB1A1, SCN1A, SERPINC1, SERPINE2, SGIP1, SLC10A5, SLC12A1, SLC24A1, SLC30A5, SLC30A6, SLC31A1, SLCO1B1, SMARCB1, SMARCD1, SNRNP200, SNRPB2, SOCS1, SOST, SOX9, SPACA4, SPDL1, SPINT1, SPO11, SREBF1, SRSF6, ST8SIA4, STAT3, STK11, SUCNR1, TAL1, TBX2, THBS1, TIMP4, TMED2, TNC, TNFAIP3, TNFRSF1B, TP53BP1, TVP23B, UBAP2L, USP25, USP54, USP6, VANGL2, VAV3, VDR, WASF2, WASF3, WNT11, WRAP73, YBX1, YWHAG, YWHAH, YY1, ZDHHC8, ZMPSTE24

Column: NIHMS1554664-supplement-Sup_DataSet_6.xlsx-GO_Astro_MS-Unnamed_22
Genes (255): ABHD2, ACVR1, ADORA1, AGL, AGRP, ALDOA, ANK3, ANKFY1, ANXA7, AP1M1, APC, APOA2, APOBEC1, APP, ARHGEF1, ASIP, ASPM, ASPN, ATF2, ATP11B, ATP6V0A2, AURKA, AUTS2, AVIL, BLVRB, BMPR1A, C1QBP, CABIN1, CACNG2, CASP3, CASP9, CCL17, CCND2, CD80, CDK5R1, CEACAM6, CEL, CENPU, CHPT1, CHRNB2, CLEC16A, CLGN, CNGA4, CNIH1, CNTN2, CNTNAP1, COBL, COL4A1, CPA5, CPN1, CPNE5, CPS1, CPT1A, CRABP2, CRY2, CSNK2A1, CTNNA1, CTNNB1, CUL3, CUL7, CXCL12, DAAM1, DAB2IP, DAGLA, DDX11, DNAH11, DPP7, DRGX, DTX3L, E2F4, EFNB2, ENTREP3, EPN2, FAT2, FBXO43, FBXO5, FGF1, FGF20, FGF23, FGF3, FKBP1A, FOXF2, FZD2, GALNT2, GIMAP2, GPER1, GPR65, GRIA2, GTF2F1, HAS2, HDAC3, HDAC4, HDGF, HEY2, HNF1A, HOXC9, HRG, HSD11B2, HSPA8, ICAM1, IDE, IFNA7, IFT20, IL18, IL24, IL2RB, IL6, ILK, IQCB1, JPH3, KCNAB2, KCNJ6, KCNK2, KCNQ2, KIF26A, KIF2C, KLHL20, KNL1, LAMP1, LIFR, LNPEP, LPL, LRP6, LSM7, LYG2, LYPD1, MAP3K5, MDH1B, MDM2, MED12L, MEF2D, MEIOB, MIER2, MMACHC, MOB2, MOGS, MRE11, MYF5, MYO1C, MYOC, MYOM3, NANP, NAV2, NAV3, NEK4, NOD2, NOS3, NOTCH1, NR2E1, NR6A1, NRP1, NUP133, OR5A1, OXTR, PAN3, PCBP4, PCDH15, PDE3A, PDE4D, PFN1, PIGH, PIGS, PIK3C2G, PIN1, PKP2, PLEKHA7, PLG, PNPT1, POLG, POLR2D, PPARG, PPP3CB, PRDM1, PRMT2, PTK2B, PTPRC, PUM2, RAB27B, RAB3GAP1, RAB4A, RAC1, RAD54L, RAMP1, RAP1A, RECQL5, RELB, RFLNB, RGS14, RIPK2, RNF4, RPAP2, RRP9, RWDD1, SBF1, SCFD1, SEC23A, SEMA6D, SEMG1, SEPTIN7, SF3B6, SH3GLB1, SHH, SHQ1, SLC12A1, SLC22A3, SLC2A1, SLC2A4RG, SLC30A2, SLC39A14, SLC39A4, SLC40A1, SLC6A4, SLCO1B3-SLCO1B7, SMURF1, SNRPN, SNX1, SOCS2, SOS2, SOX9, SPEF1, SPI1, SRC, ST3GAL4, STAM2, STC1, STRAP, TAOK1, TFB1M, TGFB2, TLR2, TMPRSS6, TNFSF14, TNFSF8, TOMM40, TOP2A, TOPBP1, TPH1, TRPC4AP, TUBB4A, TXK, UBXN1, UGGT1, UNC13A, USF1, USP32, VAMP3, VPS35, WARS2, WHRN, WNT11, XCL2, XCR1, YBX3, ZC3H12A, ZC3H7A

Column: NIHMS1554664-supplement-Sup_DataSet_6.xlsx-GO_Astro_MS-Unnamed_23
Genes (243): ABCB6, ABRAXAS1, ABRAXAS2, AGO2, AICDA, AKAP6, AQP4, ARHGAP42, ARRB2, ASB1, ATP12A, AVPR1B, BEST2, BMP10, BMP4, CACNA1C, CARMIL2, CBL, CCL2, CCL7, CCR5, CCR9, CCT8, CD200, CD86, CDK1, CDK4, CDK7, CENPH, CEP83, CLEC16A, CLIC5, CLU, CNTN2, COASY, COL11A1, CPA3, CREB1, CST3, CST9, CTSL, CXCR4, CYP1A1, DARS2, DCAF13, DCTN1, DEAF1, DNAJC4, DNMT3B, DOHH, DRD3, DUOX1, DZIP1, EDDM3A, EML1, ENG, EPHB1, EPS8, ERRFI1, EXTL2, FCRL3, FGF10, FGF8, FLOT2, FOXO1, GAA, GALNT18, GLI1, GLI3, GNAO1, GRIA2, GTF2F1, HCK, HDAC4, HDAC7, HEBP1, HIP1R, HIRA, HOXD13, HSP90AA1, HSPA5, HYDIN, ICAM1, ID1, IDH1, IFIH1, IFNA14, IL1R2, IL6ST, ILK, ITGAV, JCHAIN, KAT2A, KCNJ15, KCNJ2, KCNK4, KCNQ2, KDM2B, KIF16B, KIF17, LILRB2, LIMD1, LSM4, LYST, MAPK1, MAPK8IP1, MAPKBP1, MED21, MFN2, MMP1, MSH4, MSH6, MSX1, MTA2, MTMR3, MYBPC1, MYO1C, MYO3A, MYO9A, MYOCD, NAF1, NDE1, NETO2, NEU2, NFKB2, NHLRC3, NOD1, NOTO, NPPA, NR1D2, NR1H3, NR1I3, NRP1, NSFL1C, NTRK1, NUS1, OCA2, ODC1, OR5A2, ORMDL3, OSM, PARK7, PBLD, PDPN, PHF23, PIAS1, PICALM, PIK3CA, PIK3R1, PIWIL2, POLR1A, POPDC3, PPM1A, PPP1R16B, PPP1R9B, PPP2CB, PPP2R1A, PPP2R3C, PRDM16, PRDM9, PRKAA1, PRLR, PRPF4, PTPMT1, PTPRN, PVR, PYCARD, RAB27A, RAB38, RAC2, RBFOX1, RDX, RELB, RHOD, RIMS3, RNF185, RPF1, RPGRIP1L, RPL5, RPS6KA4, S100A8, SCNN1G, SEC23B, SEC24B, SEMA4D, SF3B1, SIX1, SKP1, SLC1A6, SLC25A20, SLC30A7, SLC39A12, SLC39A8, SLCO2B1, SMAD2, SMAD3, SMAD6, SMO, SMPD2, SP3, SPAST, SPINT2, SPPL3, SQSTM1, SRF, STAP1, STARD9, STAT6, SUCNR1, SYNGR2, TCF4, TECR, TESC, TESK2, TFAP4, TGFBR3, THRB, TICAM2, TIMM17A, TLN1, TMEM109, TMEM126A, TNFAIP1, TPCN2, TPR, TRAF2, TRIT1, TRPA1, TRPV1, TTBK1, UBAC2, UBB, USH2A, USP19, VCPIP1, VRK1, VTI1B, WHRN, YIPF1, ZC3H12A, ZDHHC17, ZFYVE28, ZNF804A

Column: NIHMS1554664-supplement-Sup_DataSet_6.xlsx-GO_Astro_MS-Unnamed_24
Genes (238): AARS2, ABAT, ABCA7, ABCC2, ACKR3, ACTR3, ADAM11, ADORA1, ALOX12B, ANGPT2, ARHGDIB, ARHGEF18, ARPC2, ATCAY, ATP12A, ATP6V0D1, ATP6V1H, B3GALNT2, BACH2, BBS9, BDKRB1, BLNK, BMP4, BRD7, BRSK2, BTBD9, C4BPA, CACNA1D, CACNG1, CACTIN, CAMTA2, CASP9, CCL11, CCL8, CCNH, CCR4, CCR5, CCT3, CCT8, CDH20, CDK5RAP3, CENPM, CEP135, CGAS, CHMP4B, CHRNB2, CIT, CLASP1, CLTC, CLTCL1, COL13A1, CPA6, CRKL, CST4, CST6, CTNS, CXCL3, CXCR4, CYP1A2, CYP2E1, CYP46A1, DBH, DCAF4, DERL3, DIAPH1, DLG1, DNM2, DNMT1, DSG2, DUOXA2, DYNC1H1, DYNC2LI1, EBNA1BP2, EFNB2, EGR2, EIF5A, EMILIN1, ENPP2, EPN1, EPS15L1, ETHE1, EVI5, EYA2, FABP2, FAM20A, FAT4, FGF18, FGF23, FGF5, FGF8, FOSL1, FOXH1, GATA2, GCN1, GPR65, GRK2, H3-4, HADH, HCN1, HCN4, HDGF, HES1, HES2, HES3, HSP90AB1, HSPA5, IAPP, IFNA17, IFT56, IL10RA, IL1R1, INPP5K, INTS11, ITGB8, JAZF1, KCNE2, KDM3A, KIF27, KLRD1, LAX1, LIMA1, LMAN1, LUC7L2, MAGI1, MAN2C1, MAP1A, MAP2, MAP4, MAPRE2, MCIDAS, MDH1, MED7, MEN1, MFN2, MIEF2, MNT, MRPS10, MSH6, MTHFR, MTMR4, MUS81, MYBPHL, MYOCD, NAV3, NEDD4, NFATC1, NHERF4, NKX3-1, NOTCH1, NR3C1, NRP1, NSD1, NTRK1, NUCB2, OBSL1, OR5B12, OVOL1, OXT, PAQR6, PARP2, PCDH17, PCSK5, PFN1, PGAM5, PIGU, PIN1, PITX2, POLR2E, POLR2K, POU3F1, PPARGC1A, PPIL1, PPP1R37, PPT1, PRDM9, PRKG1, PTEN, PTGES3, PXN, QKI, RAB1A, RAB22A, RAB5B, RAB5C, RAD21, RELA, RGS1, RHBDD3, RHD, RHOC, RIC8A, RIOK2, RNF168, RNF19A, RNGTT, RORC, RP1, RPS6KA2, RTN4, RTN4R, S100A9, SEC23A, SERPINE2, SFRP1, SHMT1, SIRT1, SLC1A5, SLC30A6, SLC30A8, SLC39A5, SLCO1C1, SMARCA5, SMO, SMPD3, SNCA, SNX2, SPTB, ST3GAL5, SUCNR1, SVIP, TANK, TIMM10, TIMM13, TMCC2, TOP3B, TP73, TRAF3, TRPM4, UBE2B, UBE3D, UCN, VAV1, VPS36, VTN, YIPF1, ZBTB14, ZC3H12A, ZNF385A

Column: NIHMS1554664-supplement-Sup_DataSet_6.xlsx-GO_Astro_MS-Unnamed_25
Genes (229): A2M, ABCA1, ADAR, ADGRV1, ADHFE1, AGBL2, AHNAK, AK8, AP3B2, AP3D1, AQP1, ARRB2, ASIC3, ATG2A, ATP2B1, B9D2, BCAR1, BIN1, BLM, BNIP3, C10orf90, C4BPB, CALB1, CAPN11, CBARP, CCL1, CCN1, CCNB1, CCNK, CD1D, CD80, CD81, CDHR3, CDK5R1, CDKN2B, CEACAM5, CEND1, CENPT, CENPX, CEP41, CHDH, CLEC16A, CLEC4A, CLRN1, CNGB3, CRKL, CTDNEP1, CYP3A4, DAZAP1, DCTN2, DDO, DERL2, DGCR8, DGKZ, DMC1, DMPK, DNM2, DNMT1, DOP1A, DPYSL3, DSG2, DUOX2, E2F1, ELL3, EMC9, ERCC8, EYA4, F2RL1, FGFR4, FOLR1, FOXJ2, FOXP1, FSHB, FTO, FUT7, GFI1, GRIK2, GTF2H1, GYG1, HAMP, HEATR1, HEYL, HM13, HNF4A, HOXB2, ICAM1, ID4, IFNA4, IL12RB1, IL17F, IL36R, IRF3, ITFG2, ITPR2, JAK2, KAT2A, KBTBD4, KCNJ3, KCNJ9, KCNN2, KDM5B, KIF3A, KPTN, LDLR, LEP, LRRC47, LY96, MAGEL2, MAP1LC3A, MAPK1, MBD2, MBD3, MDM2, MDN1, MED19, MEF2C, MICAL1, MIS18A, MND1, MNS1, MRI1, MYCL, MYLK, MYO1C, NAGPA, NCBP1, NCKAP5L, NCOA2, NFATC1, NGF, NGLY1, NLGN1, NR6A1, NRP1, NUP37, ODAM, OR5B2, PAK1, PAN3, PANX1, PARP14, PARP2, PDE2A, PDE3A, PDGFB, PDIA6, PEX5, PHOX2B, PICALM, PIK3C2G, PIK3CB, PINK1, PLA2G12A, PLCE1, PML, PMP2, PON3, PPARG, PPIL2, PPP3CC, PREX2, PRKG2, PRPF8, PRSS37, PRTN3, PSMC3, PTPRS, PYCARD, RAC2, RAD51, RARG, RASAL3, RASSF1, REEP1, RNF126, ROCK2, RPL5, RYR1, SEC31B, SERPINF2, SFMBT2, SHANK2, SLC18A3, SLC1A1, SLC1A3, SLC25A19, SLC30A2, SLC39A2, SLC39A6, SLC44A1, SLC8A1, SMO, SMURF2, SNCAIP, SNRNP70, SNRPD2, SNRPF, SNX6, SOS1, SPART, SPINK1, ST6GALNAC5, ST6GALNAC6, STAG3, SUB1, TAF10, TBX20, TBX3, TCF3, TERF2IP, TMEM120B, TNFAIP3, TNP2, TNR, TOE1, TOP1, TPM3, TRAF6, TRIM32, TRIM44, TRIOBP, TRPV1, TUBB4A, UBQLN1, VAMP3, WBP2NL, XCR1, YOD1, ZDHHC2

Column: NIHMS1554664-supplement-Sup_DataSet_6.xlsx-GO_Astro_MS-Unnamed_26
Genes (216): ABCF2, ACVRL1, ADAR, AGAP2, AGFG1, AGPS, AKR1C2, ALKBH1, AMFR, ARID5B, ATP1A1, ATP6V0A2, B4GALNT2, B4GALT2, B9D1, BCL2L11, C3, CABIN1, CBX4, CCNB1, CCNT1, CCR5, CCR6, CCR9, CCT3, CD1A, CDC42, CDH23, CDK4, CDK5R1, CDK9, CDKN2A, CDX2, CENPN, CHD4, CHRFAM7A, CKAP5, CKS2, CLIP3, CMTR1, COCH, CORO1B, CPN2, CTBS, CTCF, CTNNAL1, CTSH, CYBA, CYP19A1, CYP1A1, CYTH2, DAB1, DAZAP2, DCTN1, DLG4, DNM2, DOCK7, DPCD, DTNBP1, EHD1, EN1, ESPNL, ESRRA, ETS1, FAM161A, FGF19, FGFR2, FGFRL1, FOLR1, FOXP1, FZD7, GH1, GOLGA5, GRIN3B, GTF2H3, HAND1, HEY2, HM13, HPSE, HSP90AB1, HSPA9, IL18R1, ITM2C, KCNA2, KCNC1, KCNE3, KCNJ3, KCNK2, KCTD11, KDM3A, KIF2A, LDLR, LGALS9, LILRB2, LNPEP, LOXHD1, LUC7L2, MAP2K2, MAPK3, MBD3, MDM2, MED8, MESP1, MEX3B, MFNG, MOS, MRPL43, MUS81, MYCN, MYH6, NAPB, NARS1, NCEH1, NCF4, NDRG3, NECTIN1, NEDD4L, NEDD9, NKX3-1, NMS, NOTCH3, NPRL3, NRP1, NRP2, NTRK1, ODAD1, OR9I1, ORMDL3, PARP10, PDE5A, PDGFB, PF4V1, PIK3CA, PIK3CB, PIK3CG, PIK3R1, POLR2F, POU2AF1, PPP2CA, PRKAA1, RAB38, RAMP2, RANBP1, RASA3, RHCE, RHOT1, RIMS1, RRP36, SAR1A, SCAMP1, SCRIB, SDC4, SEC14L1, SEC23B, SFRP2, SIN3A, SIRT2, SKP1, SLC10A4, SLC17A7, SLC24A1, SLC30A7, SLC39A13, SLC39A3, SLC7A11, SLIT2, SMO, SNAI1, SNRPB, SNX25, SNX6, SOS1, SPAG5, SPI1, SREBF1, STAT5B, STOML1, TAB2, TANK, TAX1BP1, TBCC, TBX6, TCHP, TFAP2C, TFRC, THBD, THRB, TIMM29, TLR2, TMBIM6, TMEM259, TNFSF8, TP63, TRAF2, TRIM6, TRPV3, TSG101, TTN, TYRP1, UBE2B, UBE2V1, UEVLD, URI1, USP10, VCAN, VCP, VDAC2, VPS18, VPS25, WDR20, XCR1, XYLT1, YY1, ZC3H12A, ZFP36L1, ZNF804A

Column: NIHMS1554664-supplement-Sup_DataSet_6.xlsx-GO_Astro_MS-Unnamed_27
Genes (211): ABCA1, ABHD17B, ACTR1B, ACVR1B, ADARB1, AGBL4, AKR1C2, ANKRD54, ARHGAP18, ARL6, ASIC3, ATF2, ATG3, ATP1A1, ATP2B4, ATP6V0A1, BCL2L12, BMP4, CACNA1D, CBY1, CCL22, CCL7, CCND2, CCR3, CCR9, CCT2, CD1C, CD300LF, CDC42, CDHR2, CDK14, CDK9, CENPX, CEP97, CFHR4, CLCF1, CLTCL1, CNIH2, CRTAM, CTNNB1, CWC15, CXXC1, CYP1A2, CYP1B1, CYP24A1, DCUN1D2, DHX58, DNAH11, DRD2, EPHB2, EPHB6, ERBIN, ERRFI1, F2R, FGF18, FGF5, FLI1, FRS2, FTO, GINS1, GRIN2B, HAND1, HDAC2, HEBP2, HEG1, HEY2, HIF1A, HLCS, HLTF, HLX, HSP90AA1, IFNG, IFT20, IHO1, IL12B, IL6, ITM2B, JKAMP, KAT5, KCNA5, KCNK2, KCNN3, KDM3B, KDM5A, KDM8, KIF18B, KIF3B, KLHDC3, LAPTM4A, LATS2, LDLR, LGALS1, LGMN, LITAF, LMO3, LRP2, LRP5, MADD, MAPK9, MBOAT7, MED11, MLLT1, MPL, MRPS35, MYC, MYL4, MYO9A, NCALD, NCF2, NECTIN2, NOTCH1, NPHP3, NR1D2, NR5A2, NT5C1A, ODAD2, OIP5, OR9G4, PAQR6, PARP15, PCSK9, PDE6H, PEX14, PIGK, PIGU, PIH1D1, PKD2, PLCH2, PLD1, PLS1, POFUT1, POLB, PPP1R16B, PPP2R1A, PPP3CB, PRELID1, PRPF18, PRPF19, PRPF4, PRSS37, PUM1, RAD18, RANBP1, RAPGEF2, RASA4, RAX, RBBP6, RBFOX2, RBL2, RBPJ, REG3G, REST, RIOK1, RPAP2, RPN2, RSPO3, SELP, SFRP1, SHARPIN, SHH, SHISA7, SLC10A6, SLC12A2, SLC1A2, SLC25A29, SLC2A1, SLC2A4, SLC30A1, SLC30A8, SMC1B, SNRPB2, SP100, SPRY2, SRC, STING1, SUDS3, SYNE2, SYT1, SYT11, SYTL2, SYVN1, TBC1D12, TERT, TFAP4, TGS1, THAP5, TIGAR, TIMM9, TLR1, TMEM87A, TOMM40, TOP6BL, TP63, TPCN1, TRAF3, TRPM2, TSPEAR, TTBK2, TTC1, TXK, TXNRD1, UBASH3B, UBE2G2, UCN, USP36, YARS1, YWHAH, ZFP36L1, ZNF365, ZNF366, ZNF451

Column: NIHMS1554664-supplement-Sup_DataSet_6.xlsx-GO_Astro_MS-Unnamed_28
Genes (206): ABCG5, ACVR1, ACVR2B, ALDOA, ALKBH3, ANO6, AP1B1, APOB, APOBEC2, APP, ASF1B, ATG5, ATG7, AVPR1A, BACH1, BAIAP2, BAIAP2L2, BDKRB1, BFAR, BIN1, BTBD2, CALR, CAMK2D, CARS2, CATSPER4, CAV3, CCL17, CCL8, CCR4, CCT2, CD1E, CD27, CD28, CD36, CD83, CDK1, CENPS, CFHR5, CH25H, CHD6, CLIP3, CNGA3, CRH, CRYM, CS, CTDP1, CYP3A43, CYTH1, DCDC2, DHRS4, DLG1, DLG4, DLG5, DNAJC6, DNM1, DPY19L1, DSTN, ECD, EGF, ELL3, EMG1, ENGASE, EPHX2, EPS8L2, ESRRB, ESRRG, ETS1, F2, F3, FCRL1, FGFR4, FKBP1B, FLT1, FRS2, GDI2, GLI3, GNA14, GPR183, GRINA, HDAC3, HERPUD1, HHEX, HLTF, HNRNPU, HSPD1, ICAM3, IFT20, IKBKB, IL12B, IL27, ITGB3, KCNH4, KCNJ4, KCNQ1, KDELR1, KIF18A, KIF24, KIF3A, LPIN3, LPL, LSM8, MAPK3, MAPK9, MED30, METTL4, MIB1, MLH1, MTOR, MYO3B, MYOCD, NANOS3, NBN, NCOR2, NECTIN1, NFKB1, NHERF2, NKX2-1, NOD1, NOTCH1, NPHP3, NR2E1, NR5A2, NRIP1, NTRK1, ONECUT2, OPRK1, OR5AR1, OTUD6B, OXER1, OXT, PATZ1, PEDS1-UBE2V1, PGRMC2, PIGL, PIGZ, PIK3CD, PITPNM1, PLCB3, PLEK, PLEKHG1, PLN, POLB, POLR2D, POU4F3, PPARG, PPP2R5C, PRPF18, PTN, PUM1, RAB27A, RAB7A, RAD18, RDX, RFC1, RHOA, ROGDI, RORC, RPS6KB1, SCAP, SEMA5B, SERPINB3, SF1, SH3BP1, SHANK3, SHPK, SKAP1, SLC22A4, SLC30A10, SLC39A1, SLC39A2, SLC51A, SLC52A1, SLN, SMARCE1, SOCS5, SOD1, SREBF1, STAM, STC1, STEAP3, SVIL, SVIP, TADA2B, TAF8, TATDN2, TBC1D30, TBC1D5, TBXAS1, TCL1A, TFR2, TGFB1, TGFBR2, TGFBR3, TLR6, TOR1A, TREH, TSKU, TUT4, UCHL1, VDAC3, WBP1, WNT5A, XIRP2, XRCC3, ZFPM1, ZPBP2

Column: NIHMS1554664-supplement-Sup_DataSet_6.xlsx-GO_Astro_MS-Unnamed_29
Genes (205): AAMP, ACKR1, ACVR1B, ADAMTS9, AKAP6, ALAS1, ALDH18A1, ANKRD13A, APOBEC3G, ARID5A, ARL6, ARRB2, ASTL, ATG2A, ATXN2L, B4GALT4, BCAS3, BCL10, BLOC1S3, BMPR2, BNIP3, BRAF, BUB3, C5AR2, CAMK2N1, CATSPER2, CCBE1, CCL1, CD59, CDC42, CDKN2D, CHFR, CILK1, CIT, CLTA, CNBD2, CNTN2, COPE, CPAP, CREB1, CSF3R, CWH43, CYP11A1, DAB2IP, DDX60, DEPDC5, DLG4, DMGDH, DND1, DTX4, EEA1, EMC2, EPRS1, ERBB3, ERCC4, ESR1, EXTL1, FAP, FBF1, FGF10, FGF19, FGFR3, FOXF1, FSCN2, GALNTL6, GAPDH, GATA3, GDPD1, GML, GPAM, GPER1, GTF2B, GTF2F1, GTF2H2, HERPUD1, HES1, HOMER2, HSPA2, HTRA2, IFNA21, IL5, IMMT, INTS13, IRS2, ITGA4, ITGAV, ITGB1BP1, ITM2C, ITPR2, KCNA5, KCNH2, KCNJ10, KDM4B, KDM5A, KIF22, KIF5A, LEP, LRP4, LRP6, LSM11, MACF1, MAD2L1BP, MAPK15, MCAM, MED16, MMP9, MRPS24, MSS51, MTREX, MYCN, MYO5A, NANOS2, NCF4, NDE1, NFATC3, NFE2L2, NKX2-1, NKX2-5, NOTCH1, NPHP4, OR5AP2, OR5T1, P2RX1, PAK1, PAQR8, PAX5, PCDHB2, PEX10, PIK3C2G, PIK3CB, PLSCR3, PLXNA4, POLI, POLR2C, PPP1R12A, PPP1R17, PPP1R37, PRKAR1A, PRKD2, PRXL2B, PSEN1, PTEN, PTPN22, PTPRS, PYCARD, RASIP1, RBPMS2, REST, RIOX2, RNF114, RNF139, ROR2, RORB, RPAP2, RUVBL1, RUVBL2, RYR1, RYR2, S100A9, SGIP1, SH3GL1, SLC22A5, SLC25A25, SLC30A1, SLC30A5, SLC39A10, SLC39A13, SLC6A4, SLC8A1, SLC9A1, SLC9A2, SMARCD2, SNCA, SNRPD1, SNRPN, SORL1, SP3, SPINK1, SPON2, ST3GAL3, STARD5, STK4, STXBP1, SYNPO2, TFEB, TGFB3, TGFBR3, THBD, TICRR, TNFAIP1, TTBK1, TWF2, UBE2J1, ULK2, USP13, USP16, VMA12, WNK1, WNT5A, WNT6, WNT9B, XBP1, YWHAZ, ZBTB7B, ZEB1

Column: NIHMS1554664-supplement-Sup_DataSet_6.xlsx-GO_Astro_MS-Unnamed_30
Genes (190): AHI1, AMBRA1, ANAPC4, ANGPT4, AP1S1, AP4S1, APOBEC1, APP, AQP1, ARID5B, ASF1A, ATF2, ATP6V0D1, BCAT1, BDNF, BET1, BLOC1S2, BMP10, BRAF, BRK1, C1QBP, CARMIL2, CASP3, CASP9, CATSPER1, CCR4, CCR7, CCRL2, CCT4, CD8B, CDH17, CDK10, CDK4, CEBPA, CELF3, CHMP6, CLASP1, CNOT7, CNTD1, CRY2, CRYAB, CSNK1A1, CTH, CTTN, CYP4V2, DAG1, DCTN1, DENND1A, DMPK, DNAH5, DNM2, DYNC1H1, EED, EGF, EGFR, EIF5, EPN2, EPS15, ESPN, ESRP2, ESRRA, ESRRB, F2, FABP1, FBXO7, FBXW11, FCN2, FGF3, FIG4, FKBP8, FLNC, FOXO1, FRS2, FUT2, FXYD1, FXYD3, FZD5, GLRX2, GNG8, GPR3, HAGH, HCN1, HES5, HEY2, HEYL, IDUA, IFT57, IL18, IL1R2, INTS14, ITGB3, ITM2B, KAT2A, KCNJ14, KDM2A, KIRREL1, KRI1, LEF1, LPIN1, LRP6, LY86, LZTS1, MADD, MAN1B1, MAP3K7, MDM2, MEF2D, MTHFD1L, MUC1, MYH6, MZF1, NARS2, NCKAP1, NECTIN2, NKX3-1, NODAL, NOS3, NOTCH1, NPM1, NUP37, OR8J1, PARP9, PCDHB3, PDCL3, PEX5, PFKFB2, PGR, PIK3C3, PIK3R2, PKN2, PKP2, PLAA, PLCL2, PLRG1, PMAIP1, PMEPA1, POLR2K, POLR3G, POR, PPP2R1A, PREX1, PRNP, PRPF8, PSEN1, PSMC3IP, PTK2B, PTPRC, RAB27A, RBBP8, REG3G, RGS2, RIMBP2, RIPK2, RPS6KA2, SAXO1, SCARB2, SCO1, SFRP1, SFRP2, SGIP1, SHMT2, SHOC2, SLC25A37, SLC30A1, SLC51B, SLC9A3, SMARCE1, SRC, SSC5D, STMN2, SUSD4, SYK, TAF4, TAL1, TBL1XR1, TEP1, TJP1, TMEM115, TMEM38B, TOMM40L, TRAF2, TRPV1, TRPV5, USP13, USP16, VAV1, WIPI1, XDH, YJU2, ZEB1

Column: NIHMS1554664-supplement-Sup_DataSet_6.xlsx-GO_Astro_MS-Unnamed_31
Genes (181): ACVR2B, ADM, AGRP, AJUBA, AKAP6, ALB, APAF1, APOBEC3A, ARFGAP1, ARFRP1, ASPM, ATMIN, BHLHA15, BIRC2, BMPR2, C9, CASP2, CASP3, CAV3, CBLC, CCR2, CDC20, CDK13, CENPP, CHRNA10, CLTCL1, CNGA1, CNGB3, COPA, COX16, CRMP1, CSF3R, CUL1, CXCR6, CYP39A1, CYP4A22, DCTN1, DDX21, DDX54, DNAJC3, DNMBP, DUOX2, DUSP5, EFNA3, EPHA8, ERCC3, ERCC5, F2R, FAF2, FBH1, FBXL16, FBXL2, FGF10, FLOT2, FOSL2, GEM, GHRL, GLI1, GLI2, GNAI3, GPLD1, GRB10, HCK, HOXB5, HSPA5, HSPE1, IFIH1, IFNA5, IFNA8, IFT57, IGSF22, IL12RB2, IL1R1, IL6R, INIP, INPP5J, INTS12, IPO5, KCNH4, KCNJ12, KCNK16, KDM4D, KMO, KRT8, LAMA5, LHFPL5, LILRB2, LSM7, MACROH2A1, MAG, MAML1, MAN2A2, MAP1LC3B, MCF2L, MDM2, MLH1, MLLT3, MMP3, MPDU1, MPG, MYH14, MYO7A, NCOA6, NDC80, NFATC2, NGDN, NKX6-2, NOTCH3, NPC1, OAT, OR51E2, OR5B3, P2RY1, PATZ1, PCDHB5, PEX13, PIK3CD, PIK3R1, PITX2, PIWIL2, PLA2G4D, PLCB1, PLCG1, PLK1, POGLUT3, PPP1R9B, PREPL, PRF1, PRPF8, PSEN1, PTEN, RAB20, RAB23, RASAL1, RBM14, RGS4, RHOD, RNF212, RPL18, RXRA, SART1, SDF4, SEC23IP, SERPING1, SEZ6, SFRP1, SHC1, SLC30A10, SLC39A4, SLIT2, SMPD2, SOCS4, SPAG5, ST3GAL3, STARD6, STARD7, TBL2, TBX20, TGFB1, TKFC, TLR2, TLR9, TMED2, TOP1, TOP2A, TUBB4A, TUT7, TXNDC8, UBE2T, UBXN11, VMP1, VRK3, VTN, WIPF3, WNT1, WNT11, WNT2, XDH, YARS2, ZFPM1, ZNF281

Column: NIHMS1554664-supplement-Sup_DataSet_6.xlsx-GO_Astro_MS-Unnamed_32
Genes (181): ACTB, ACTN4, ACVR1, ADAMTS2, ADCYAP1, AKR1C1, AKR1C2, ALAD, ALKBH2, APAF1, APOBEC3F, APOF, ARHGDIB, ARL1, ATXN3, AURKA, BCL10, BCL2L1, BDH2, BMP10, BZW1, C8A, CACNG6, CAMSAP3, CAV3, CCL22, CCR5, CD81, CENPA, CEP120, CEP43, CHCHD4, CIDEB, CIT, CLTA, CLTC, CNN2, CNP, CNTNAP2, COG4, CRABP1, CTSA, CXCR4, CYP46A1, DDX5, DNAAF4, DSC2, EED, EGFR, EIF3K, ELOVL1, ENPP2, ESRP1, EXOC5, FABP9, FAM89B, FBP2, FGF21, FGG, FLT1, FRZB, GAL3ST1, GOSR1, GOSR2, GRID2, GRIK2, GSK3A, H4C16, HOXA5, HPN, IFNA16, IFT20, IL33R, IL7R, ILKAP, IRS2, ISG20, IZUMO1, KARS1, KCNJ11, KCNJ8, KCNK6, KCTD13, KIF3A, LIAS, LPAR1, LPIN3, LSM4, LYNX1, MADD, MAN1A2, MCMDC2, MPV17L, MYO1C, NANOS2, NBN, NCOA3, NDE1, NECAP1, NECTIN4, NEK4, NKX2-3, NLRP10, NPRL2, NPY5R, OR10W1, PACSIN3, PAQR8, PARP10, PAXIP1, PCDHB6, PGLYRP3, PHACTR1, PI4K2A, PIAS2, PIF1, PIN1, PITX2, PLEKHG3, PLN, POLR2H, POU2F1, PPAN, PPP1R15A, PPP2R5A, PPP6R1, PRKCZ, PSEN2, PTEN, PTPRT, RAB3A, RBP1, RBPJ, RDX, REL, RGMB, RNF13, RNF4, RNF6, RSPH4A, RYR2, SART1, SEC24B, SELENOK, SH3GL1, SIX4, SLC39A10, SLC39A12, SLC9A1, SMAD7, SOCS2, SORL1, SPAG5, SPTBN4, SPTBN5, SQSTM1, SREBF1, STAT1, STK3, SYVN1, TAF8, TARDBP, TBX20, TCF21, TCP1, TEAD2, TENM4, TEX15, TFRC, TIMM17A, TMEM33, TNRC18, TRAF5, USP49, VANGL1, VTN, WARS1, XPO1, YBX1, YTHDC2, ZP4

Column: NIHMS1554664-supplement-Sup_DataSet_6.xlsx-GO_Astro_MS-Unnamed_33
Genes (174): ABCB10, ACSM2B, ADORA1, AIFM2, AKR1C4, AKR1E2, ANGPTL3, ANXA4, AREG, ARFGEF3, ARPC1B, ASPM, ATP6V1H, BAX, BCL2L10, BHLHE41, BTBD1, C14orf39, C1QC, CALCA, CBLC, CCDC88A, CCL17, CCRL2, CD28, CDC42, CDC42EP1, CDK1, CDX2, CEACAM16, CENPW, CHMP2B, CHRAC1, CHRM3, CNOT1, CNOT12, COL16A1, CORO1A, CR2, CTNNB1, CTSL, CYP2U1, DPM3, DRD2, DRD4, DYNC2LI1, DYRK1A, EP400, EPPIN-WFDC6, ESPL1, EXTL2, FAAP20, FABP4, FBXW9, FCRL3, FGB, FGF18, FGF3, FGFR1, FGG, FLT3, FOXM1, FOXO1, FRY, FZD2, GGA3, GJA1, GMCL1, GNAI3, GPR161, GRPEL2, GSDME, HAUS2, HCN2, HDC, HEY1, HIF1A, HOXA6, HSD11B2, HYAL2, IFNK, IL18R1, INTS3, ITGAE, LDLRAP1, LIME1, LRP5, MAK, MAP1A, MAP2, MAPK14, MGAT3, MLH1, MPST, MSX2, MTHFD2, MYBPC1, MYOG, NCAM1, NCOR2, NHERF2, NIP7, NLRX1, NOD1, NPAS4, NR2F2, NRXN2, OGA, OR5M3, PADI2, PCDHB7, PDS5B, PHACTR2, PHF2, PICALM, PIKFYVE, PINK1, PIWIL2, PKD2, POLR2G, POLR2I, POU4F3, PPM1E, PRPF4, PRPF8, PTPRJ, PTPRQ, RAB34, RAB3GAP1, RAB5A, RAMP3, RARG, RHOA, RIPK2, ROCK1, RRS1, RTF1, RYR3, SACK1H, SCN1B, SCN2A, SDC4, SHH, SIL1, SLC30A6, SLC6A3, SLN, SMC1B, ST6GALNAC4, STING1, SYT17, TAPT1, TARS2, TBX20, TERT, TF, TGFB1, TMEM38B, TNFAIP3, TNFSF10, TRIM28, TRPM4, TSG101, TXK, UBE2K, URI1, USP54, VASP, VNN1, WFIKKN1, WFS1, WNT3, ZGPAT, ZPBP2

Column: NIHMS1554664-supplement-Sup_DataSet_6.xlsx-GO_Astro_MS-Unnamed_34
Genes (166): ACTB, ACVR1C, ADAR, ADGRF5, ADH6, AP5S1, APOA1, AQP1, ARCN1, ARHGEF16, ARID1A, ARL6, ASTL, ATP1B3, ATP6V0A4, ATP6V0D2, ATXN3, AZIN2, BABAM2, BCL6, BDKRB2, BHLHE41, BMP4, BNIP1, BRCA2, BRIP1, C1R, C7, CCDC50, CCL24, CCR2, CCR5, CCR7, CCR8, CD46, CD59, CDC14A, CDC37, CDKN1B, CLASP1, CLDN7, CLEC12B, CNOT12, CNTROB, COBL, COL17A1, CRYAB, CTTN, CYP3A4, DAD1, DDC, DIXDC1, DYNC1H1, ERBB4, ESRRA, FAP, FARS2, FGB, FGF21, FGFR2, FOLR1, FUT7, GCOM1, GREM1, GRIN1, GRXCR1, H6PD, HEXIM1, IL13, ITCH, ITGB2, KCNK10, KCNK16, KDM2B, KDM4A, KDM4E, KDM6B, KIF11, KIRREL1, LDAH, LDLRAP1, LEP, LILRB4, LMAN1, LPIN1, LPO, LSM10, LTBR, MAN2C1, MAP1S, MAPK3, MAPKAPK3, MAVS, MCM4, MDK, MGARP, MYBL2, MYH7B, NFKB2, NOS3, NPHP1, NRAP, NRCAM, NRG2, OR5J2, OSBP2, PALS1, PARK7, PCDHB15, PDE4B, PEX2, PFDN5, PFKP, PIK3CD, PKDREJ, PLA2G1B, PPP2R5D, PRKCZ, PTPN12, PTPN22, RAB11A, RAB3GAP1, RAB7A, RAD51B, RAMAC, RASL11B, RBFOX3, RBPMS2, RELA, RFC2, RNF168, RUNX2, SCN1A, SEH1L, SFRP1, SFRP2, SHH, SIRT2, SLC25A28, SLC30A1, SNCA, SOD1, SPINT1, ST3GAL4, SYK, SYNE4, TBX19, TBX2, TGFB1, TGS1, TLR9, TMEM230, TNFRSF14, TOP2A, TRIM13, TRIM32, TRPV5, USP32, VAV3, WDR74, WEE2, WRAP73, YIF1A, ZC3H8, ZFYVE28, ZNF350

Column: NIHMS1554664-supplement-Sup_DataSet_6.xlsx-GO_Astro_MS-Unnamed_35
Genes (164): ABCG1, ACP2, ACSM2B, ACVR2A, AKT2, AP1B1, AP2A2, APOD, ATF1, ATG2B, B3GLCT, B4GALT1, BCL2A1, BHMT, BMP4, BRAF, C9, CAMK2G, CAPRIN2, CCBE1, CCL22, CD63, CDIP1, CDK5R1, CETN3, CNOT2, COPZ1, CSF3R, CTDSP2, CYBA, CYP3A7, CYP4F11, DCHS1, DIAPH1, DOCK4, ELAPOR1, EPS15, EPS15L1, ERCC2, ESR1, EVI5, F11R, FGF8, FGFR4, FIBP, FOXP1, GALNT8, GPER1, GPR35, GTF2B, HAP1, HIP1R, HNF4A, HOXA1, HRH2, HSD11B2, HSPB1, IFNA6, IL13, IL2RA, IL7, INCA1, ITCH, ITGAV, KCNK6, KCNN4, KIF17, KIF22, LIME1, LIN37, LRRC10, MAPKBP1, MEOX2, MKKS, MMACHC, MRNIP, MUL1, MYO1C, NCF2, NEDD4, NFKB2, NLGN1, NR1D1, NR1D2, NRG1, OR5AN1, PAK1, PCDHA7, PCDHB8, PDE6G, PGLYRP4, PHB1, PITPNM1, PKM, PLA2G1B, PLEKHJ1, POLR2D, POLR2L, PPP1R7, PPP1R9B, PPP2R1A, PRDX2, PRKAR2A, RAB27A, RAB3GAP2, RAD51, RAPGEF3, RARA, RARS2, RBPJ, REG3A, RELA, RGMA, RHOT2, RNF103, RNF13, RNF144B, RNPC3, ROCK1, SEC24B, SEC31B, SET, SETX, SH3PXD2B, SIRT2, SLC10A5, SLC26A3, SLC2A8, SLC30A2, SNX6, SOS1, SOX9, SPCS1, SPRY1, SQOR, SRD5A1, ST8SIA2, STAT6, STEAP4, STRC, TAOK2, TEX19, TH, TLE2, TM2D1, TNFRSF14, TNFSF10, TNFSF14, TOMM20, TOPORS, TP63, TP73, TRIM25, UBAP1, UBASH3B, UBN1, VCPIP1, VPS35, WDPCP, WDR36, WDR62, WT1, ZC3H12A, ZW10

Column: NIHMS1554664-supplement-Sup_DataSet_6.xlsx-GO_Astro_MS-Unnamed_36
Genes (161): ABRAXAS1, AFG3L2, ALB, AP4E1, ARHGEF11, AUP1, AURKA, BAIAP2L2, BCL11B, BICC1, BRDT, C3AR1, CALM3, CCL17, CCL7, CCR4, CCR5, CCSAP, CDC42, CDK1, CENPF, CEP135, CMTR2, CNIH1, COPS5, CRB3, CRH, CSTL1, CTTNBP2, CYP11B1, CYP1B1, CYP27B1, CYP2C9, DAG1, DEPTOR, DLD, DNASE2, DNM1, DNM2, DPYSL2, DUSP5, ERLEC1, ESRRG, FBXO11, FCHSD1, FECH, FGF19, FUT4, FZD5, G0S2, GATA3, GDF3, GLI2, GLI3, GNAO1, HACE1, HCN2, HDAC4, HEXIM1, HEY2, HNMT, HOXA9, HOXC4, HTR6, HYAL2, IDH2, IFNA8, IFT57, IL15RA, ING4, IPO7, ITGB1, KCNA7, KCNB2, KCNU1, KIFAP3, KLRC2, LILRA4, LIPM, LSM11, MAN2A1, MCOLN1, MFN2, MPV17L2, MYBPH, MYBPHL, NAT10, NCSTN, NDC80, NEDD4, NFATC2, NKX2-1, NMI, NOTCH1, NRP2, OGG1, OR5T1, OR6B3, OXTR, P2RX3, P2RY1, PAQR7, PARS2, PCDHB14, PIDD1, PIGZ, PIK3R2, PLAAT3, PLCG1, PLEKHA8, PML, POLQ, POLR2K, POMT1, PRKAG2, PRKG1, PTN, PTPN1, PTPN3, RAD51D, RBL1, RBPJ, RBPMS2, RCAN3, RELB, RHOA, RNF6, ROCK1, S1PR1, SEC24A, SET, SH3GLB1, SHMT1, SLC30A7, SLCO1B3-SLCO1B7, SMAD3, SNIP1, SNRPF, SNX5, SOAT1, SOCS5, SQSTM1, ST6GAL2, STARD5, STAT3, TANC1, TAPBPL, TEC, THBD, TIMM22, TNFAIP3, TP53, TRAP1, TRPC3, TRPM4, TWF2, VASP, WNT11, WNT7A, ZNF831, ZNRF3

Column: NIHMS1554664-supplement-Sup_DataSet_6.xlsx-GO_Astro_MS-Unnamed_37
Genes (152): ACSL3, ACVR1, AKR1C2, ALKBH5, AMPH, ANK3, ANKLE2, ANPEP, ANXA6, APBB2, ASNS, ASPN, ATP1A3, ATP6V0D1, B4GALT2, BMPR1A, BPNT1, BRAP, BRSK1, C1QB, CAV3, CCL2, CCM2, CCR2, CCR4, CDH23, CHMP6, CLASP1, CLCF1, CLTC, CNGB1, CNOT11, COPB1, CSPG5, CYP1A1, CYP2C8, CYP4A22, DAW1, DCTN1, DNAH1, DNTT, DRD2, DYNLL1, EFNA1, EIF4A2, ERBB4, F2, FANCM, FGF8, FGFR3, FMC1-LUC7L2, FOXE3, FOXO3, GALNT15, GNAS, GOLPH3, GRID1, GRIK2, HDAC4, HELLS, HERC5, HIP1R, HSP90AB1, HSPA2, IARS2, IFI16, IFNAR1, IFT46, INTS4, ITGB3, KCNK10, KIF1B, KIF3C, KLF4, KLK6, KRT8, LIPF, LPL, LTBP4, LTV1, MAPK15, MAPKAP1, MARS1, MMP2, MPC2, MYBPC3, MYL2, MYO1C, NDUFA13, NECTIN1, NFAT5, NOXA1, NPLOC4, NR1H2, NR2F2, OR10Q1, OVOL2, P2RY6, PABPC1, PC, PCDH15, PCDHB12, PDE2A, PDE5A, PDS5B, PEX13, PIGT, POLR2A, POLR2D, PPP1R17, PPP1R8, PRDX5, PTK2B, RIC1, RNF13, RTN4, SAPCD2, SIRT2, SKIL, SLC12A3, SLC24A4, SLC30A8, SLC34A1, SLC7A6, SMARCD3, SMO, SOX10, SOX9, SPAG5, ST8SIA6, STX12, SYCP3, TBC1D12, TBXAS1, TF, TFDP2, TGFB1, TLR3, TNFSF14, TP53, TP73, TSPAN4, TXNL4B, UFD1, UMODL1, VAV3, VTI1B, WDR19, WEE2, WWOX, YOD1, ZBP1

Column: NIHMS1554664-supplement-Sup_DataSet_6.xlsx-GO_Astro_MS-Unnamed_38
Genes (146): AKAP6, ANGPT2, AP1M2, AP2M1, ARID3A, ASIC2, ATG4C, ATP2B1, ATP9A, AVIL, AXL, BIRC5, BIRC6, BRCA2, C1QA, C4BPA, CACNA1A, CANX, CCL8, CCNT2, CCNY, CCT2, CD79A, CDC14A, CDC42, CDHR3, CEBPA, CENPL, CEP97, CFAP410, CHRNB2, CNTN2, COASY, CXCR4, CYP1A2, DCUN1D3, DHRS7C, DLL1, DOCK2, DUSP2, EDN1, EPHA2, ESYT2, ETV2, FGF8, FZD5, GFPT2, GIT1, GRB2, GSX2, GTF2E1, GTF2F2, GUCY1B1, GZF1, HARS1, HECTD1, HNRNPD, ICAM1, IL22RA1, IMP4, KCNN1, KIF2C, KMT2A, KRT15, LAMA5, LCK, LILRA2, LPCAT1, LRPAP1, LRRFIP1, MAPRE3, MOB4, MRNIP, NALCN, NEK4, NOS3, NOXO1, NPEPPS, NPLOC4, NRP1, NSG1, OR5AK2, OSBPL3, OVOL2, PABPC1, PCCA, PIK3CA, PKD2, PLA2G4B, PLEKHG1, PLN, PNPLA2, POLR2K, PPA2, PPARA, PPOX, PPP2CA, PRKAR1B, PTK2B, PTPN4, RAB3GAP2, RAP1B, RARA, RFX3, RNF126, ROBO1, SCAMP1, SCAP, SEC23A, SEH1L, SET, SH3BP5, SHOC2, SIRT2, SIX1, SLC1A2, SLC39A2, SLC7A5, SLC9A5, SLX4, SMAD6, SMURF1, SNRNP200, ST3GAL2, SUCNR1, SUN1, TACR1, TBL1XR1, TBX1, TBX5, TEAD2, TERT, TET1, TLN1, TOMM22, TOMM7, TOPBP1, TRAF2, TRAF6, TRAT1, TRIB2, TWNK, UNC13D, VANGL2, VPS35, WDR1
